Gene lists read by software from the paper's tables and supplementary files (Rummagene). Names were converted to human gene symbols, whatever the organism studied; row order is not kept.

Genes (60): AKAP9 ALK ATM ATR BARD1 BRAF BRCA1 BRCA2 BRIP1 CCDC6 CCNE1 CD47 CD74 CDK12 CEP85 CHEK1 CHEK2 EML4 ERBB2 ERCC2 ETV6 EWSR1 EZR FANCA FGFR1 FGFR2 FGFR3 HIP1 KDM6A KIF5B KIT LMNA MET MLH1 MRE11 NBN NF1 NPAT NTRK1 NTRK2 NTRK3 PALB2 PDGFRB PEAR1 PTCH1 PTEN RAD51 RET ROS1 SDC4 SND1 STK11 STRN SYNGR3 TACC3 TEX14 TFG TSC1 TSC2 ZFPM2
Column: 41467_2024_55456_MOESM6_ESM.xlsx-Figure4a_b_c-HIGHEST_LEVEL_GENE

Genes (418): ABL1 ACVR1 AKT1 AKT2 AKT3 ALK ALOX12B AMER1 ANKRD11 APC AR ARAF ARHGAP35 ARID1A ARID1B ARID2 ARID5B ASXL1 ASXL2 ATM ATR ATRX ATXN7 AURKA AURKB AXIN1 AXIN2 AXL B2M BABAM1 BAP1 BARD1 BBC3 BCL2 BCL2L11 BCOR BIRC3 BLM BMPR1A BRAF BRCA1 BRCA2 BRD4 BRIP1 BTK CALR CARD11 CARM1 CASP8 CBFB CBL CCND1 CCND3 CCNE1 CD79A CDC42 CDC73 CDH1 CDK12 CDK4 CDK6 CDK8 CDKN1A CDKN1B CDKN2A CDKN2B CDKN2C CEBPA CENPA CHEK1 CHEK2 CIC COP1 CREBBP CRLF2 CSDE1 CSF1R CSF3R CTCF CTLA4 CTNNB1 CTR9 CUL3 CXCR4 CYLD CYP19A1 CYSLTR2 DAXX DCUN1D1 DDR2 DICER1 DIS3 DNMT1 DNMT3A DNMT3B DOT1L DROSHA E2F3 EGFR EIF1AX EIF4A2 ELF3 EP300 EPAS1 EPHA3 EPHA5 EPHA7 EPHB1 ERBB2 ERBB3 ERBB4 ERCC2 ERCC3 ERCC4 ERCC5 ERF ERG ERRFI1 ESR1 ETAA1 ETV1 ETV6 EZH1 FANCA FAT1 FBXW7 FGF19 FGF3 FGF4 FGFR1 FGFR2 FGFR3 FGFR4 FH FLCN FLT1 FLT3 FLT4 FOXA1 FOXL2 FOXO1 FOXP1 FUBP1 GAB2 GATA1 GATA2 GATA3 GLI1 GNAQ GNAS GNB1 GPS2 GREM1 GRIN2A GSK3B H1-2 H3-3A H3-3B H3C1 H3C10 H3C11 H3C12 H3C2 H3C3 H3C4 H3C6 H3C7 H3C8 HGF HLA-A HNF1A HOXB13 HRAS IDH1 IDH2 IFNGR1 IGF1 IGF1R IKBKE IKZF1 IL10 IL7R INHA INHBA INPP4A INPP4B INPPL1 INSR IRF4 IRS1 IRS2 JAK1 JAK2 JAK3 JUN KDM5A KDM5C KDM6A KDR KEAP1 KIT KLF4 KLF5 KMT2A KMT2B KMT2C KMT2D KMT5A KNSTRN KRAS LATS1 LATS2 LMO1 LZTR1 MALT1 MAP2K1 MAP2K2 MAP2K4 MAP3K1 MAP3K13 MAPK1 MAPK3 MAPKAP1 MAX MCL1 MDC1 MDM2 MED12 MEN1 MET MGA MITF MLH1 MLLT1 MPL MRE11 MSH2 MSH3 MSH6 MSI1 MST1R MTOR MUTYH MYC MYCN MYD88 MYOD1 NBN NCOA3 NCOR1 NEGR1 NF1 NF2 NFE2L2 NFKBIA NKX2-1 NKX3-1 NOTCH1 NOTCH2 NOTCH3 NOTCH4 NPM1 NRAS NSD1 NSD2 NSD3 NTHL1 NTRK1 NTRK2 NTRK3 NUF2 NUP93 PAK1 PAK5 PALB2 PARP1 PAX5 PBRM1 PDCD1 PDGFRA PDGFRB PDPK1 PGR PIK3C2G PIK3C3 PIK3CA PIK3CB PIK3CG PIK3R1 PIK3R2 PIM1 PLCG2 PLK2 PMAIP1 PMS1 PMS2 PNRC1 POLD1 POLE POT1 PPARG PPM1D PPP2R1A PPP6C PRDM1 PRDM14 PREX2 PRKAR1A PRKD1 PRKN PTCH1 PTEN PTPN11 PTPRD PTPRS PTPRT RAC1 RAD21 RAD50 RAD51 RAD51B RAD51D RAD52 RAD54L RASA1 RB1 RBM10 RECQL4 REL RET RHEB RHOA RICTOR RIT1 RNF43 ROS1 RPS6KA4 RPS6KB2 RPTOR RRAS RRAS2 RTEL1 RUNX1 RXRA RYBP SDHA SDHAF2 SDHB SERPINB4 SESN1 SESN3 SETD2 SF3B1 SH2B3 SHQ1 SLX4 SMAD2 SMAD3 SMAD4 SMARCA2 SMARCA4 SMARCB1 SMARCD1 SMARCE1 SMO SMYD3 SOCS1 SOS1 SOX17 SOX2 SOX9 SPEN SPOP SPRED1 SPRTN SRSF2 STAG2 STAT3 STAT5A STAT5B STK11 SUFU TAP1 TAP2 TBX3 TCF3 TCF7L2 TEK TERT TET1 TET2 TGFBR1 TGFBR2 TMPRSS2 TNFRSF14 TOP1 TP53 TP53BP1 TP63 TRAF2 TRAF7 TSC1 TSC2 TSHR U2AF1 UPF1 USP8 VEGFA WHR1 WT1 WWTR1 XIAP XPO1 XRCC2 YAP1 ZFHX3 ZNRF3 ZRSR2
Column: 41467_2024_55456_MOESM6_ESM.xlsx-Figure5a_b_c-Gene_mutation_seen_identified_in_both_samples

Genes (465): ABL1 ABRAXAS1 ACVR1 AGO2 AKT1 AKT2 AKT3 ALK ALOX12B AMER1 ANKRD11 APC AR ARAF ARHGAP35 ARID1A ARID1B ARID2 ARID5B ASXL1 ASXL2 ATM ATR ATRX ATXN7 AURKA AURKB AXIN1 AXIN2 AXL B2M BABAM1 BAP1 BARD1 BBC3 BCL2 BCL2L1 BCL2L11 BCL6 BCOR BIRC3 BLM BMPR1A BRAF BRCA1 BRCA2 BRD4 BRIP1 BTK CALR CARD11 CARM1 CASP8 CBFB CBL CCND1 CCND2 CCND3 CCNE1 CCNQ CD274 CD276 CD79A CDC42 CDC73 CDH1 CDK12 CDK4 CDK6 CDK8 CDKN1A CDKN1B CDKN2A CDKN2B CDKN2C CEBPA CENPA CHEK1 CHEK2 CIC COP1 CREBBP CRKL CRLF2 CSDE1 CSF1R CSF3R CTCF CTLA4 CTNNB1 CTR9 CUL3 CXCR4 CYLD CYP19A1 CYSLTR2 DAXX DCUN1D1 DDR2 DICER1 DIS3 DNMT1 DNMT3A DNMT3B DOT1L DROSHA E2F3 EGFR EIF1AX EIF4A2 EIF4E ELF3 ELOC EP300 EPAS1 EPHA3 EPHA5 EPHA7 EPHB1 ERBB2 ERBB3 ERBB4 ERCC2 ERCC3 ERCC4 ERCC5 ERF ERG ERRFI1 ESR1 ETAA1 ETV1 ETV6 EZH1 EZH2 FANCA FANCC FAT1 FBXW7 FGF19 FGF3 FGF4 FGFR1 FGFR2 FGFR3 FGFR4 FH FLCN FLT1 FLT3 FLT4 FOXA1 FOXL2 FOXO1 FOXP1 FUBP1 FYN GAB1 GAB2 GATA1 GATA2 GATA3 GLI1 GNB1 GPS2 GREM1 GRIN2A GSK3B H1-2 H3-3A H3-3B H3-4 H3-5 H3C1 H3C10 H3C11 H3C12 H3C2 H3C3 H3C4 H3C6 H3C7 H3C8 HGF HLA-A HLA-B HLA-C HNF1A HOXB13 HRAS ICOSLG ID3 IDH1 IDH2 IFNGR1 IGF1 IGF1R IGF2 IKBKE IKZF1 IL10 IL7R INHA INHBA INPP4A INPP4B INPPL1 INSR IRF4 IRS1 IRS2 JAK1 JAK2 JAK3 JUN KDM5A KDM5C KDM6A KDR KEAP1 KIT KLF4 KLF5 KMT2A KMT2B KMT2C KMT2D KMT5A KNSTRN KRAS LATS1 LATS2 LMO1 LYN LZTR1 MAD2L2 MALT1 MAP2K1 MAP2K2 MAP2K4 MAP3K1 MAP3K13 MAPK1 MAPK3 MAPKAP1 MAX MCL1 MDC1 MDM2 MED12 MEN1 MET MGA MITF MLH1 MLLT1 MPL MRE11 MSH2 MSH3 MSH6 MSI1 MST1 MST1R MTOR MUTYH MYC MYCN MYD88 MYOD1 NBN NCOA3 NCOR1 NEGR1 NF1 NF2 NFE2L2 NFKBIA NKX2-1 NKX3-1 NOTCH1 NOTCH2 NOTCH3 NOTCH4 NPM1 NRAS NSD1 NSD2 NSD3 NTHL1 NTRK1 NTRK2 NTRK3 NUF2 NUP93 PAK1 PAK5 PALB2 PARP1 PAX5 PBRM1 PDCD1 PDGFRA PDGFRB PDPK1 PGBD5 PGR PHF6 PHOX2B PIK3C2G PIK3C3 PIK3CA PIK3CB PIK3CD PIK3CG PIK3R1 PIK3R2 PIM1 PLCG2 PLK2 PMAIP1 PMS1 PMS2 PNRC1 POLD1 POLE POT1 PPARG PPM1D PPP2R1A PPP4R2 PPP6C PRDM1 PRDM14 PREX2 PRKAR1A PRKCI PRKD1 PRKN PTCH1 PTEN PTPN11 PTPRD PTPRS PTPRT RAC1 RAC2 RAD21 RAD50 RAD51 RAD51B RAD51C RAD51D RAD52 RAD54L RAF1 RASA1 RB1 RBM10 RECQL4 REL RET RHEB RHOA RICTOR RIT1 RNF43 ROS1 RPS6KA4 RPS6KB2 RPTOR RRAGC RRAS RRAS2 RTEL1 RUNX1 RXRA RYBP SDHA SDHAF2 SDHB SDHC SERPINB4 SESN1 SESN2 SESN3 SETD2 SETDB1 SF3B1 SH2B3 SH2D1A SHQ1 SLFN11 SLX4 SMAD2 SMAD3 SMAD4 SMARCA2 SMARCA4 SMARCB1 SMARCD1 SMARCE1 SMO SMYD3 SOCS1 SOS1 SOX17 SOX2 SOX9 SPEN SPOP SPRED1 SPRTN SRC SRSF2 STAG2 STAT3 STAT5A STAT5B STK11 STK40 SUFU SUZ12 SYK TAP1 TAP2 TBX3 TCF3 TCF7L2 TEK TERT TET1 TET2 TGFBR1 TGFBR2 TMEM127 TMPRSS2 TNFAIP3 TNFRSF14 TOP1 TP53 TP53BP1 TP63 TRAF2 TRAF7 TRIP13 TSC1 TSC2 TSHR U2AF1 UPF1 USP8 VEGFA VHL VTCN1 WHR1 WT1 WWTR1 XIAP XPO1 XRCC2 YAP1 ZFHX3 ZNRF3 ZRSR2
Column: 41467_2024_55456_MOESM6_ESM.xlsx-Figure5d-Unnamed_2

Genes (461): ABL1 ABRAXAS1 ACVR1 AGO2 AKT1 AKT2 AKT3 ALB ALK ALOX12B AMER1 ANKRD11 APC AR ARAF ARHGAP35 ARID1A ARID1B ARID2 ARID5B ASXL1 ASXL2 ATM ATR ATRX ATXN7 AURKA AURKB AXIN1 AXIN2 AXL B2M BABAM1 BAP1 BARD1 BBC3 BCL2 BCL2L11 BCL6 BCOR BIRC3 BLM BMPR1A BRAF BRCA1 BRCA2 BRD4 BRIP1 BTK CALR CARD11 CARM1 CASP8 CBFB CBL CCND1 CCND3 CCNE1 CD274 CD276 CD79A CD79B CDC42 CDC73 CDH1 CDK12 CDK4 CDK6 CDK8 CDKN1A CDKN1B CDKN2A CDKN2B CDKN2C CEBPA CENPA CHEK1 CHEK2 CIC COP1 CREBBP CRKL CRLF2 CSDE1 CSF1R CSF3R CTCF CTLA4 CTNNB1 CTR9 CUL3 CXCR4 CYLD CYP19A1 CYSLTR2 DAXX DCUN1D1 DDR2 DICER1 DIS3 DNMT1 DNMT3A DNMT3B DOT1L DROSHA DUSP4 E2F3 EED EGFL7 EGFR EIF1AX EIF4A2 ELF3 EP300 EPAS1 EPHA3 EPHA5 EPHA7 EPHB1 ERBB2 ERBB3 ERBB4 ERCC2 ERCC3 ERCC4 ERCC5 ERG ERRFI1 ESR1 ETAA1 ETV1 ETV6 EZH1 EZH2 FANCA FAT1 FBXW7 FGF19 FGF3 FGF4 FGFR1 FGFR2 FGFR3 FGFR4 FH FLCN FLT1 FLT3 FLT4 FOXA1 FOXF1 FOXL2 FOXO1 FOXP1 FUBP1 FYN GATA1 GATA2 GATA3 GLI1 GNB1 GPS2 GREM1 GRIN2A GSK3B H1-2 H2BC5 H3-3A H3-3B H3-4 H3-5 H3C1 H3C10 H3C11 H3C12 H3C2 H3C3 H3C4 H3C6 H3C7 H3C8 HGF HLA-A HLA-B HLA-C HNF1A HOXB13 HRAS ICOSLG IDH1 IDH2 IFNGR1 IGF1 IGF1R IKBKE IKZF1 IL10 IL7R INHA INHBA INPP4A INPP4B INPPL1 INSR IRF4 IRS1 IRS2 JAK1 JAK2 JAK3 JUN KBTBD4 KDM5A KDM5C KDM6A KDR KEAP1 KIT KLF4 KLF5 KMT2A KMT2B KMT2C KMT2D KMT5A KNSTRN KRAS LATS1 LATS2 LMO1 LYN LZTR1 MAD2L2 MALT1 MAP2K1 MAP2K2 MAP2K4 MAP3K1 MAP3K13 MAPK1 MAPK3 MAPKAP1 MAX MCL1 MDC1 MDM2 MDM4 MED12 MEF2B MEN1 MET MGA MITF MLH1 MLLT1 MPL MRE11 MSH2 MSH3 MSH6 MSI1 MSI2 MST1R MTOR MUTYH MYC MYCL MYCN MYD88 MYOD1 NBN NCOA3 NCOR1 NEGR1 NF1 NF2 NFE2L2 NFKBIA NKX2-1 NKX3-1 NOTCH1 NOTCH2 NOTCH3 NOTCH4 NPM1 NRAS NSD1 NSD2 NSD3 NTHL1 NTRK1 NTRK2 NTRK3 NUF2 NUP93 PAK1 PAK5 PALB2 PARP1 PAX5 PBRM1 PDCD1 PDGFRA PDGFRB PDPK1 PGBD5 PGR PIK3C2G PIK3C3 PIK3CA PIK3CB PIK3CD PIK3CG PIK3R1 PIK3R2 PIK3R3 PIM1 PLCG2 PLK2 PMAIP1 PMS1 PMS2 PNRC1 POLD1 POLE POT1 PPARG PPM1D PPP2R1A PPP6C PRDM1 PRDM14 PREX2 PRKAR1A PRKCI PRKD1 PRKN PTCH1 PTEN PTPN11 PTPRD PTPRS PTPRT RAB35 RAC1 RAD21 RAD50 RAD51 RAD51B RAD51C RAD51D RAD52 RAD54L RAF1 RARA RASA1 RB1 RBM10 RECQL4 REL REST RET RHEB RHOA RICTOR RIT1 RNF43 ROS1 RPS6KA4 RPS6KB2 RPTOR RRAS RRAS2 RTEL1 RUNX1 RXRA RYBP SCG5 SDHA SDHAF2 SDHB SERPINB3 SERPINB4 SESN1 SESN2 SESN3 SETD2 SF3B1 SH2B3 SHOC2 SHQ1 SLX4 SMAD2 SMAD3 SMAD4 SMARCA2 SMARCA4 SMARCB1 SMARCD1 SMARCE1 SMO SMYD3 SOCS1 SOS1 SOX17 SOX2 SOX9 SPEN SPOP SPRED1 SPRTN SRC SRSF2 STAG2 STAT3 STAT5A STAT5B STK11 STK40 SUFU SUZ12 SYK TAP1 TAP2 TBX3 TCF3 TCF7L2 TEK TERT TET1 TET2 TGFBR1 TGFBR2 TMPRSS2 TNFRSF14 TOP1 TP53 TP53BP1 TP63 TRAF2 TRAF7 TRIP13 TSC1 TSC2 TSHR U2AF1 UPF1 USP8 VEGFA VTCN1 WHR1 WT1 WWTR1 XIAP XPO1 XRCC2 YAP1 YES1 ZFHX3 ZNRF3 ZRSR2
Column: 41467_2024_55456_MOESM6_ESM.xlsx-Figure5d-Unnamed_12

Genes (121): ABRAXAS1 ACVR1 ANKRD11 AR ARID1A ARID1B ATM ATR AXIN1 BAP1 BARD1 BRAF BRCA1 BRCA2 BTK CARD11 CASP8 CD79A CDKN1A CDKN1B CDKN2A CEBPA CHEK2 CIC COP1 CREBBP CUL3 CYP19A1 DAXX DNMT1 DOT1L EGFR EIF1AX ELF3 EP300 EPHA3 EPHA5 ERBB2 ERBB3 ERCC4 ERCC5 ERF ERG FAT1 FGFR3 FLCN FLT4 FOXL2 GATA2 GPS2 GRIN2A H3-5 HGF HRAS IGF2 IKZF1 IL7R INSR KDM5A KDM6A KDR KEAP1 KMT2A KMT2C KMT2D KRAS LMO1 MAP3K1 MAX MDC1 MEN1 MGA MTOR MYD88 NCOR1 NF1 NF2 NKX2-1 NOTCH1 NTHL1 NTRK1 PDCD1 PGR PIK3CA PIK3CD PIK3R2 POLD1 PPP2R1A PRKD1 PRKN PTPRT RAD51C RAD52 RBM10 RECQL4 RHEB RICTOR RNF43 ROS1 RPTOR RTEL1 RXRA SESN3 SETD2 SF3B1 SHQ1 SMAD4 SMARCA4 SMARCB1 SMARCD1 SPEN STAG2 STK11 TCF3 TCF7L2 TERT TNFAIP3 TP53 TP63 USP8 ZFHX3
Column: 41467_2024_55456_MOESM6_ESM.xlsx-Figure5e_f_g-Gene_mutation_seen_identified_in_both_samples

Genes (163): ABRAXAS1 ALK ANKRD11 APC AR ARID1A ARID1B ARID2 ATM ATR ATRX AXIN1 B2M BAP1 BARD1 BCL2L11 BCOR BRAF BRCA1 BRCA2 BRD4 BTK CARD11 CASP8 CD79A CDKN1A CDKN1B CDKN2A CEBPA CHEK2 CIC COP1 CREBBP CUL3 CYP19A1 DAXX DNMT1 DNMT3A DOT1L EGFR EIF1AX ELF3 EP300 EPHA3 EPHA5 ERBB2 ERBB3 ERCC4 ERCC5 ERF ERG EZH1 FANCA FAT1 FGFR3 FLCN FLT1 FLT4 FOXF1 FOXL2 GATA2 GATA3 GPS2 GRIN2A H3-5 H3C7 HGF HLA-A HRAS IGF2 IKZF1 IL7R INSR JAK3 KDM5A KDM6A KDR KEAP1 KMT2A KMT2B KMT2C KMT2D KMT5A KRAS LMO1 MAP2K4 MAP3K1 MAX MDC1 MED12 MEF2B MEN1 MET MGA MLH1 MTOR MYD88 MYOD1 NCOR1 NF1 NF2 NKX2-1 NOTCH1 NTHL1 NTRK1 PAK5 PAX5 PDCD1 PDGFRA PGR PIK3CA PIK3R1 PIK3R2 PLCG2 POLD1 PPP2R1A PRKD1 PRKN PTCH1 PTPRS PTPRT RAD51 RAD51C RAD52 RAF1 RBM10 RECQL4 REL RHEB RICTOR RNF43 ROS1 RXRA SESN3 SETD2 SETDB1 SF3B1 SHQ1 SMAD4 SMARCA4 SMARCB1 SMARCD1 SOX2 SPEN SPOP STAG2 STK11 TCF3 TCF7L2 TERT TGFBR1 TMEM127 TNFAIP3 TOP1 TP53 TP63 TRAF7 VTCN1 WT1 XIAP XPO1 YAP1 ZFHX3
Column: 41467_2024_55456_MOESM6_ESM.xlsx-Figure5h-Unnamed_2

Genes (238): ABL1 ABRAXAS1 ALK ANKRD11 APC APLNR AR ARAF ARID1A ARID1B ARID2 ASXL1 ASXL2 ATM ATR ATRX AXIN1 AXIN2 AXL BAP1 BARD1 BCL10 BCL6 BLM BRAF BRCA1 BRCA2 BRIP1 BTK CARD11 CASP8 CCND1 CD79A CD79B CDK4 CDKN1A CDKN1B CDKN2A CEBPA CHEK2 CIC COP1 CREBBP CSF1R CTCF CTNNB1 CUL3 CYP19A1 DAXX DDR2 DICER1 DNMT1 DOT1L DROSHA DUSP4 EGFR EIF4A2 ELF3 EP300 EPAS1 EPCAM EPHA3 EPHA5 EPHA7 EPHB1 ERBB2 ERBB3 ERCC2 ERCC4 ERCC5 ERF ERG ERRFI1 ETV1 ETV6 EZH2 FANCA FAT1 FBXW7 FGF3 FGFR1 FGFR3 FLCN FLT3 FLT4 FOXL2 FOXP1 GATA2 GATA3 GPS2 GREM1 GRIN2A H3-5 H3C2 H3C7 HGF HLA-C HRAS IFNGR1 IGF2 IL7R INHBA INPP4B INSR IRS1 JAK1 JAK2 JAK3 KDM5A KDM5C KDM6A KDR KEAP1 KIT KMT2A KMT2B KMT2C KMT2D KMT5A KRAS LATS1 LMO1 MAP3K1 MAPKAP1 MAX MDC1 MDM2 MEN1 MET MGA MLH1 MSH2 MTOR MYCN MYD88 NCOA3 NCOR1 NF1 NF2 NKX2-1 NOTCH1 NOTCH3 NOTCH4 NRAS NSD3 NTHL1 NTRK1 NTRK3 PAK1 PALB2 PBRM1 PDCD1 PDGFRA PGR PIK3C2G PIK3C3 PIK3CA PIK3CD PIK3R2 PLCG2 PLK2 PMS1 PMS2 POLD1 PPARG PPM1D PPP2R1A PRDM1 PREX2 PRKD1 PRKN PTEN PTPRD PTPRS PTPRT RAD51D RAD52 RARA RASA1 RB1 RBM10 RECQL4 REST RET RHEB RICTOR RIT1 RNF43 ROS1 RPTOR RRAGC RUNX1 RXRA SESN2 SESN3 SETD2 SETDB1 SF3B1 SH2B3 SHQ1 SLX4 SMAD3 SMAD4 SMARCA2 SMARCA4 SMARCB1 SMARCD1 SMO SOS1 SOX17 SOX2 SPEN SRC STAG2 STAT5B STK11 STK40 SYK TAP1 TBX3 TCF3 TCF7L2 TERT TET1 TET2 TMEM127 TMPRSS2 TNFAIP3 TP53 TP63 TSC1 TSC2 UPF1 XIAP XPO1 XRCC2 ZFHX3 ZNRF3
Column: 41467_2024_55456_MOESM6_ESM.xlsx-Figure5h-Unnamed_12

Paper: PMC11696557
